Paper: PMC5170877
Source: Rummagene, which extracts columns of genes from supplementary tables. Genes are given as human symbols even where the study used another organism, and not in the table's order.

Column: v1.xml-Table_I-Unnamed_2
Genes (5): CDH18, ENTREP2, RP1L1, TACR1, ZNF536
